Paper: PMC7425631
Source: Rummagene, which extracts columns of genes from supplementary tables. Genes are given as human symbols even where the study used another organism, and not in the table's order.

Column: v1.xml-Table_1-Gene
Genes (10): PITX2 OPTN TBK1 CYP1B1 PAX6 CPAMD8 MYOC LTBP2 FOXC1 ANGPT1
